Paper: PMC10108009
Gene lists read by software from the paper's tables and supplementary files (Rummagene). Names were converted to human gene symbols, whatever the organism studied; row order is not kept.

Column: PATH-259-264-s001.xlsx-Figure_S1-Mutated
Caption: Figure S1. Comparison of all the genes harboring non‐synonymous mutations, identified in seven RF‐expressing B‐cell clones, with a set of 57 genes that were reported to be mutated in 321 MALT lymphomas of different primary locations in two studies Table S1. Clinical information, salivary gland focus scores, and serology of the SS patients Table S2. Isolation of IgM‐RF B‐cell clones Table S3. Overview of the basic whole‐exome sequencing data Table S4. VH‐CDR3 homology of the isolated RF‐producing B‐cell clones, with VH‐CDR3 aa sequences of Genbank Table S5. Overview of the exome mutations, expression of the mutated genes in GC B cells and DLBCL, and AID WRC hotspots Table S6. Overview of non‐synonymous mutations, identified in RF and TT clones, in genes that are expressed by GC B cells and/or DLBCL cells  Click here for additional data file
Genes (57): ARID1A, B2M, BCOR, BIRC3, BRAF, CARD11, CCR6, CD58, CD74, CD79A, CD79B, CIITA, CREBBP, EP300, EZH2, FGFR3, FOXO1, GPR34, H1-2, H1-3, H1-4, H1-5, H3-3A, H4C9, HLA-DQA2, HLA-DRB5, IKBKB, IKZF3, IRF4, IRF8, ITPKB, KLF2, KMT2C, KMT2D, MAP3K14, MED12, MEF2B, MYD88, NFKBIA, NOTCH1, PIK3CB, PIK3CD, PIK3CG, PIK3R2, PIM1, PLCG2, PRDM1, PTPRB, PTPRG, PTPRM, TBL1XR1, TET2, TNFAIP3, TNFRSF11A, TNFRSF14, TP53, TRAF3

Column: PATH-259-264-s001.xlsx-Table_S5-Unnamed_5
Genes (314): ABCA1, ABI2, ACOX1, ACTB, ADAMTS12, ADAMTS14, ADCY3, ADCYAP1R1, ADGRL2, ADGRL3, ADM5, AGO2, AHNAK2, AKR1A1, ALDH7A1, ANKRD1, ANKS1A, ANO1, APBA1, APOA1, ARHGAP27, ARHGEF1, ARHGEF6, ARMC5, ASAP1, ATAD5, AWAT2, BCL3, BMS1, BTG1, BTG4, C15orf40, C4BPB, C6, CACNB2, CAMKV, CAPN14, CARD11, CCDC146, CCDC39, CCSER1, CD300LG, CD79A, CDH4, CDHR1, CDON, CELA3A, CEP97, CES2, CFAP44, CFAP46, CLASP1, CLDN18, CLU, CNGA4, COL12A1, COL20A1, COL4A2, CREBBP, CSF1R, CSMD1, CSMD3, CSPG4, CTAG2, CYP2E1, CYP4V2, CYTH1, DBF4B, DDX54, DENND4C, DIP2A, DKC1, DMBT1, DNAH1, DNAH11, DNAH7, DNAJA2, DPY30, DSCAM, DYNC1H1, ELF1, ELF3, EML6, ENPP2, ENTREP3, EPB41L4A, ERGIC3, EXOG, EZR, FAM174C, FAM86B1, FBLN2, FBN3, FBRSL1, FCRL5, FILIP1, FLI1, FPGT-TNNI3K, FREM2, FUBP3, GALNT18, GBA2, GLB1L3, GLI1, GPR149, GRIA3, GRIA4, GRM8, GSDMA, GSTO1, GUK1, H1-3, H2BC18, H3C8, HAUS8, HCN1, HDGFL2, HECTD4, HERC4, HGFAC, HMCN1, HSPG2, ICA1L, IGF2BP2, IGLL5, IKBKB, IPPK, IRAK1, ISL1, ITGA2, ITGA8, ITGB6, KANK1, KATNBL1, KCNIP4, KHK, KIF1C, KIF26A, KIF7, KMT5C, KRTAP24-1, KRTAP27-1, L1CAM, LAMB4, LCE4A, LMBRD2, LOXHD1, LRP2, LRRC28, LTB, MAD1L1, MAGEB3, MAGI1, MAP2K3, MEGF10, MGAM2, MMP28, MRPL28, MTUS1, MUC16, MUC4, MYH7, MYO10, MYO18B, MYO1D, MYOF, MYRF, N4BP2, NACA, NCSTN, NEBL, NIBAN2, NMT2, NOL9, NOXA1, NPAS2, NR2E1, NRXN3, NUP205, ODAD3, OMP, OXA1L, P3H2, PAGE1, PARP4, PDZD4, PER3, PIK3CD, PIK3R4, PKD1L3, PKHD1, PLB1, PLEKHB1, PLXNA4, PLXNB1, PNMA5, PPP1R14C, PRAMEF2, PRPF40A, PRR32, PSMC6, PUF60, RAD51C, RASAL1, RBBP4, RBIS, RBM12, RBM19, RBM20, RBM5, RDH16, RECK, RFX3, RGPD2, RGS22, RIN3, ROBO3, RPL10A, RPL13A, RTL9, RUVBL2, RYR1, RYR3, SALL4, SASH3, SCIN, SDSL, SELENOV, SENP6, SEPTIN10, SERPINB8, SESN2, SFMBT1, SFTPA1, SGSM1, SH3BP1, SHF, SKIC2, SLC35E2B, SLC39A13, SLC49A3, SLC66A1, SLC6A19, SLC7A10, SLIT3, SMARCC1, SNRPA, SORBS2, SORCS2, SOWAHC, SOWAHD, SOX6, SPATA31C1, SPIRE2, SPMIP4, SSUH2, STKLD1, STRC, STXBP5L, SULT2B1, SVIL, SYNC, SYNE1, SYNRG, SYT14, TACC2, TAGAP, TARS2, TBC1D2B, TBC1D8, TBK1, TBL1XR1, TCL1A, TELO2, TENM4, TFAP2C, THAP3, THBS1, TM6SF1, TMEM132E, TMEM161A, TMEM176B, TMPRSS11F, TNS1, TPH2, TPR, TRAPPC11, TRIML2, TRPC1, TRPC4, TSGA10IP, TSHZ2, TTN, UBA7, UNC5D, UQCRHL, VPS52, WASF3, WDFY3, WIPF3, WWOX, XPO7, ZEB2, ZFHX3, ZMYND15, ZNF254, ZNF264, ZNF331, ZNF560, ZNF587, ZNF613, ZNF627, ZNRF3, ZP2

Column: PATH-259-264-s001.xlsx-Table_S6-Unnamed_4
Genes (95): ABI2, AGK, AGO2, AKR1A1, ALDH7A1, AP3B1, ARHGEF6, ARMC5, BTG1, C15orf40, CACNB3, CARD11, CD79A, CLASP1, CNOT12, CTC1, DCTN2, DDX54, DNAJA2, DNAJB1, ECI2, EML6, ERGIC1, ERGIC3, EXOG, EZR, FLI1, FOCAD, FUBP3, GBA2, GLI1, GUK1, H1-3, H2BC18, H3C8, HAUS8, HDGFL2, HECTD1, HECTD4, HERC4, IGLL5, INCENP, KANK1, KATNBL1, KIAA1958, KIF1C, LMBRD2, MICALL1, MRPL28, MYO1D, N4BP2, NACA, NFAT5, NFE2L2, NIBAN2, OGA, OXA1L, PARP4, PER3, PI4KA, POLM, PRPF40A, PSMC6, PUF60, RAD51C, RBBP4, RBIS, RBM12, RFC5, RPS5, SERPINB8, SGK1, SH3BP1, SLC35A2, SLC35E2B, SMARCC1, SNRPA, SPMIP4, SYNRG, TAF13, TAGAP, TBL1XR1, THAP1, THAP3, TRAPPC11, TRAPPC9, UBA7, VPS52, WASF3, WWOX, YBEY, ZEB2, ZNF331, ZNF627, ZXDA
